Paper: PMC4574480
Source: Rummagene, which extracts columns of genes from supplementary tables. Genes are given as human symbols even where the study used another organism, and not in the table's order.

Column: pone.0138381.s010.xls-Table-2-Unnamed_14
Caption: in the top 1000 in 10 kb windows, to boost confidence in the association (**S2 Table**)  Four hundred nineteen SNPs mapped to unique 299 genes within 20kb+/- windows among the top 1000 significant SNPs in CHP cohort with BA in the genome wide association study.(XLS)  Click here for additional data file
Genes (279): MXD1 TMEM54 RBMX2 BAALC CRNKL1 DIAPH1 TRPA1 CPVL MLLT3 PTPRM MBD5 SPIN3 NCOA2 ZNF763 LIMCH1 SMYD3 LMO3 SLC26A9 KLHL32 RASSF2 PNCK DOCK4 HSPB3 PTPRK GUCY1B1 PDE10A CFAP61 CMAS ARHGAP15 ADORA1 C1GALT1 TSPAN6 MYO3B GPR42 TM4SF1 RYR2 NAALADL1 DGUOK EMP2 KLHL1 NPVF LAX1 DNAJC27 DYSF TENM1 KCNMB4 RFLNB AKAP9 VPS13B CNGB1 DISC1 SPMIP5 CREB3L4 CDH4 GALNT18 DPYD TCERG1L NR3C2 MTERF1 ZNF43 GLRX3 FRMPD4 SYT17 GLG1 LAMB4 CSTPP1 THSD4 CLEC18B WWTR1 ZFHX3 SAMTOR FGG IL36R PTPRN2 CAMTA1 AOX1 ARID2 BEND2 MAP3K5 TBXAS1 PDE8B WDR86 DIP2A MEGF8 RTN4RL1 HSBP1 OVOL1 LIPA PSMA8 CHCHD6 DMD CTIF ELL GRIK1 WASL C1QTNF7 PTTG2 BACE2 CALML5 DPP6 TMEM117 MAP2K5 ARF6 CSF1R UGT3A2 CDC42EP3 SLC4A3 GABARAPL1 RAD1 SIPA1L2 PCED1B JARID2 TMCO4 DNAI3 OR51E2 TMCO1 ELMO1 PSMD7 ZNF317 MEGF10 TNMD UBE3D DAAM1 MX2 PEMT MRGPRF CCL22 PLD1 PRKG1 DOK5 PCSK2 EEIG1 QRFPR SRPX NALCN CPT1A DYM IGHMBP2 SH3RF1 ZFAT POSTN MICU2 GZMK RIPOR3 AMPH DPH3 AGXT2 TCF7L2 FGF10 HEPH FREM1 EXOC2 HMCN1 BCL9L SMARCA2 ANO2 AHRR CNFN FBN2 SKOR1 RHOF UGT3A1 STPG4 STARD5 IDH3B COL18A1 NR1H3 MAGI2 ITGB4 DSE PPIL6 KBTBD4 ITM2A PPP2R2B PRKX PPFIBP1 PRDX6 MFAP5 NTRK3 PNPLA1 TMED5 S100B OSCP1 PKNOX2 SHROOM2 SCML2 DNAJC21 RPGR SYTL5 RIT2 GATAD2B NEDD4L PLEKHG1 MYO10 NECAB2 CRTC2 CDKAL1 PDSS2 PTGER3 PHYKPL PARD6B OXNAD1 ARHGAP31 SPAG16 DOCK2 BRWD3 TLL1 OR3A1 FBXO5 DLG3 MRGPRD ADCY3 MTCH2 RAD51B EDNRA TGFBR3 DSP TP53BP2 BPIFC ADAMTS16 PTGR3 APCDD1 HDAC3 ERO1B CRYGN PRMT2 ETNK2 A2ML1 P2RY6 DDX3X TEX11 TBL1X PPIP5K2 LVRN VCX CHM KLK5 TACC2 CYP51A1 WFDC2 CYP19A1 IDNK PLD4 NUB1 ANK1 ERGIC1 GK2 SLC25A43 MYOM1 COL19A1 KLRD1 AZIN1 POU3F3 PDE1A ANGPT1 NCALD TMEM255A CDX4 ZC3H11A UTS2B PLA2G4A LPCAT1 GRID2 MAN1A2 PFKP PLAAT3 COX6C SORCS3 BBS2 SV2B ZFP37 CNTNAP2 ACVR1C PRDM5 FBXO44 TMPRSS15 IGSF1 DCAF12 GTF2IRD1

Column: pone.0138381.s011.xlsx-Sheet1-Unnamed_2
Caption: the 1000 to-ranked SNPs (S2 Table). Ingenuity’s upstream regulator analysis on the 2506 genes (**S3 Table**)  Among the 1000 top-ranked significant SNPs, 419 mapped to 299 unique genes as described in the methods.Among these genes, 231 showed interaction with other genes from the large human network consisting mainly of protein-protein interaction. The first neighbor network was created by assimilating all of the first interacting genes with these 231 genes from the large human network. The total of 2506 genes in the new smaller network is listed in the table. More information can be found in the table that includes the average P-values calculated from multiples SNPs and the interacting genes.(XLSX)  Click here for additional data file
Genes (2421): CAPZB ARRDC3 PLD2 GRB14 NEO1 KRAS NEDD1 EFNB2 IFRD2 TCERG1 RBM15 ITGAV LPCAT1 SOCS1 SIK3 SPTAN1 KCNB1 RHOA LRPPRC NCK1 SPHK2 MYH14 PSMA4 CUL3 PLXNB3 TBP FGF20 KRIT1 XRCC6 E2F1 CDC45 PTGR3 RBBP7 EXOSC4 KCNMB1 ZNF197 NRCAM E2F6 FSHB P2RY12 NIPSNAP2 ABCB1 MEF2D CTNND1 S100B VDAC2 PPP1R17 SRC APPBP2 MTF2 IKBKB HSBP1 IDH3B SH3RF2 CD40 TBXA2R MEIG1 DMWD GATA1 DOCK2 KCNJ12 ATXN2 TMEM160 GALNT18 MAP1A CAPN3 SMAD2 REL ARHGAP1 SGK2 UGT2B4 FBXO6 RYR2 SRY PNPO SORT1 POU3F4 PIK3R5 UNC119 DNMT1 MYO10 OVOL1 PTGS2 ACOX3 GATAD2A MECOM DAPK3 LSS MERTK PLPP2 A1BG E2F4 KDM5A NCF2 TRIM24 BCOR NOS1 TAL1 EEF2 AUP1 EMD PAFAH1B1 PSME1 TXNL1 TBC1D7 GRIN2D NR4A2 PTDSS2 ZBTB16 KCNA2 RASSF5 LPIN1 RAD51C MTREX BECN1 LPAR6 SFN SYTL5 PKLR SMURF1 SMARCA4 FBXO2 DTX2 KRT35 FBXO8 NT5C3B PKN1 SYK RAB1B YWHAQ RYR1 GTPBP10 CDKL2 ACTL6B CFTR CDH17 HNF1A CHRNA7 ABI2 OPRD1 NELFCD XPO6 DMRTB1 DDX3X CHMP4B SUMO1 WIPF2 PPA1 OPTN SFPQ GRM7 USP1 RAB1A SIRT5 MBD5 CCR8 SGK1 PPP1R12A CCR9 LTB4R PCNX4 TCF3 DNM3 SP3 CD4 SPMIP5 KIF5A DGKA SYCP2 AVPR1A OXER1 BTG2 DAG1 PSMD12 TSG101 OAZ3 CCT4 FEN1 CYSLTR1 POU3F3 MBD1 HCK FPR2 ERG TUFM PLA2G4A DNMBP HCRT XRN2 RXRG TRAF3 PRKG1 KCNE1 KRTAP4-12 FKTN INHA SMC2 SMC3 ZFHX3 PLCG2 TERF2 CCDC88A PPARA CDC42BPB BAX EAF1 CDC42EP3 CCDC28B PSMD8 LRP2 RAD23A NR2F1 DNM2 COL20A1 EPHA2 ACAP1 RALA TGS1 FGF22 VPS13B CREBBP LLGL1 NRIP1 ERP44 CYP4A22 CEP126 NDEL1 AOX1 COX5B MX1 NOS2 ETS1 L1CAM DDX42 FAT1 MLLT6 RPA2 CDK5RAP3 CCT2 ATF7IP BBS7 PRPF6 CCL20 NDFIP1 TRIM72 RFX6 RALYL GK H4C9 PPP2CB IFT54 TNFRSF10C INHBA PIP5K1A KCNAB1 TCP1 MATK PRMT5 MED8 DHCR24 KAT6B CCND3 ARPC2 RPS6KB2 DCC RHEB ROBO3 SIRT1 CD59 DRD1 PAPOLA FGF10 ALK USF2 EDNRB CCNE1 SS18L1 EIF3C PDCD6 SLC2A4 KIF3A TTC8 NF1 KCTD15 AHRR IQCB1 TIAM2 PSMB3 NPY2R GATAD2B ANXA11 PRMT1 CRK CBLN1 RIT1 LBX1 CHRM4 SNTG2 PSMC4 RACGAP1 GRIA2 NCOR2 POLR2G DNM1L OPRL1 ATAD5 STX18 GCAT STUB1 NOSTRIN HSPA13 CASK SYNJ1 PDE4A VEGFA GCG WNT3A SAP25 CCL27 PGK2 ACVR2B PSMB6 HRAS IGSF1 RPS6KB1 ZNF148 FGA HDAC5 WASF2 ZBTB43 RORA RRM2 MOCS1 PTTG2 SMAD3 AKT2 PKP2 NEK9 PPIP5K1 PPP2R2C KCNMB3 SMARCA2 SIN3B HDAC10 FXR2 CEP170 DNAJC7 CC2D1A WIPF3 XBP1 EXOC2 TNNT1 TMA16 AGRN RPL30 KCNJ1 MAP3K11 MAZ SNCA CALM3 ZMAT3 PTGES FNBP1 EPM2AIP1 PLSCR1 USP15 CCR10 ZC3HAV1L CDH4 CUL2 JOSD2 FGFR1 PDE10A SHH RPGR PSEN1 RLIM FRS2 CREB3L4 INSM1 HTR2B HTR1E ITGA3 NLGN3 MAP2K6 MLLT3 HMCN1 EPB41L3 SH2B3 ANPEP HEXD JAG2 MYBPC1 CDK5R1 VPS4A HSD17B6 LPCAT3 KDM5B SRMS NPFF RBPJ OLFML3 LAMC3 ADRB1 LMO3 TCAP TINF2 PHYKPL RASL10B ARFIP2 ECE1 PAAF1 NECAB2 DTNBP1 OXT TBX5 NSRP1 PALS1 TAF9 DLG3 WDR5 PTGDR EXOC7 POLR2B IL36R ARHGAP18 ATG4B TPM1 UPP2 FZR1 MAP2 YWHAG NTAQ1 ARHGDIA TBC1D10B RBX1 SIAH2 NFKB1 PPP2R1A VDR SNX6 LAMA1 CCT7 HSPA8 CSNK2A1 CAV3 PEF1 BCL3 ARHGEF15 PPP4R1 USO1 AICDA ADCY3 AKR1C3 PPFIA4 GDA SAP30 IL6 CUL7 STK24 ASAP1 HDAC4 MAP2K7 ZBTB21 TYROBP SF3B1 PSMC5 NCOA2 POT1 PARD6G PLA2G2D PCGF1 ECPAS IER2 PHF10 TAF6 SCNN1A PRDM4 MLLT10 ARHGEF2 CSTA RHOBTB1 MBD2 STBD1 GNRH2 PTDSS1 NKX2-1 PPP1CB PRMT2 REST NR3C2 SMAD6 GALNT7 LAMB1 FOXA2 ATN1 SQLE BRAF MTA2 STMN2 NDFIP2 PPARD BST1 KALRN PABIR1 ID2 CPVL PRKACB RGS2 NR3C1 ETNK2 CDH10 IMMT SRD5A1 BICD1 CXCR2 PRKACG PRKCQ CFAP53 MEF2C SGCE ESR1 ARAP2 ELF3 PNMA1 SOX9 CHM ATXN2L AHNAK HSD3B1 DYNC1H1 THRB ARPC1B DMBT1 PNOC MAOB CCL11 PSMB2 CEP57L1 FDFT1 FBP1 MAP3K5 HSD17B8 MFAP2 BTG1 TCF7L2 PKP4 ETS2 SUMO4 ZXDC EPN2 ING3 HRH3 NINL EIF2AK2 DNAAF4 PRKCE HDAC7 NIPBL FGG TP53RK ANKRD11 AP2A2 CAMTA1 ITGA2B GNA15 PDXK TCF7 ITGA7 BST2 RNF41 RAB7A TRAF6 GNB1 MEF2B APP PRPF40A CHRM3 GANAB HDAC11 GRM4 HSPA1A CDC5L NEFM FOXP1 DYSF AMPH ELAVL1 TECPR1 HSPA4 WIPI2 SETDB1 GPNMB CAV1 ARAP3 FOXP2 PHC2 ARRB2 PSMA7 TEX11 UBE2E3 XRCC5 ARHGEF18 GRM1 PCNA EFHC1 DPF2 ACTG1 GALNT16 NSMAF MAP2K3 TBL1XR1 ARHGEF19 ARHGAP5 MYOT SPINK1 CD247 ELN BCL11A FASLG GADD45B HUS1 AIPL1 NCKIPSD CTNNBIP1 PFKFB4 POSTN GMPS MACF1 INHBB STK36 SART3 POLR1D GATA3 ANXA6 NADK SCNN1G CNGB1 RAD51 KIAA1549 KLHDC3 KMT2A HSF1 BANF1 KDM4C TRADD AXIN2 PABPC4 ATXN7 NAA38 OCLN PTGFR GNA13 KAT2A POLR2C CDK3 MFAP5 CSF2 TGFBR1 ADAP1 S100A4 AQP4 RAD1 NPFFR2 SPTBN5 NT5E PIK3CG F2 PAFAH1B3 MAPK8IP3 AKAP9 SUMO3 CSTPP1 SPTBN1 AVPR1B LLGL2 IMPDH1 CCNA1 AMACR GNA12 PSMA3 GALNT11 DPP3 TM4SF1 IL1RN ALOX15B PPP2R1B AGPAT1 PTPRK USP7 MATN2 ATF2 HSP90AA1 ALDH6A1 DNM1 TCF4 NUDT21 SRA1 SRPX PDE4B ITPR3 PTPN6 NR5A1 GFI1 MRGBP FOXO1 VAV2 UBC NDRG1 PPM1L HSD3B2 HTR1B AQP5 MBIP FAR2 MRPL58 HPGDS MMP2 MYOM1 SH3GL2 SELE TOLLIP MLX LCAT UBD INSR PARVB PSMC2 CAMK2G BCL2 CXCR6 CPT1B UBE3A DRD2 BAG4 IPCEF1 CCL7 TEAD4 NEDD4 GABARAPL2 AK4 ITSN2 GPC4 KRT34 AFP FNBP1L NCALD MAPK9 KCNMB2 PDX1 ADK PKP3 MAPKAPK2 TBK1 DPF3 NACC1 H2AC20 GUCY2D ADAP2 CLIC1 CDH8 NFE2 DOT1L NPR1 TRAF1 GRAP2 BBX RTRAF ADORA1 RASSF2 VPS36 ASAP3 RNF2 DRD4 RGS4 TP53BP2 ETV4 E2F3 PDE2A SIRT7 OAS2 F2RL1 CEBPB PAF1 PAK2 CEP72 KANSL1 P2RY6 PIK3CA PICK1 INS-IGF2 KLRC1 FBXO41 CEP63 INSIG2 VIM PBX1 SMN2 MCC SNX9 FN1 TXNL4B FGB F2R ACVR1C MYO3B VTN PSMB9 PRDX6 GULP1 GCM1 MPPED1 GNA11 TAC1 GNRHR KRT85 DVL1 NRBF2 ZBTB8A TGFBR3 SIAH1 JMJD7-PLA2G4B SRGAP2 ACADM KIR2DL3 ANKRD12 SLC12A2 VIPR1 TM7SF2 ALOX5 ZDHHC3 CYP51A1 ELP3 TBL1X KCNJ4 KLK2 RHOG RAD9A RHOB PFKFB2 NOL3 DISC1 PSMB10 CHMP6 TSLP PISD ATP2A1 LPCAT2 TSC22D4 S100A9 ZFP36 MCM6 RUNX1T1 MYO1A PRRC2A QRFPR FKBP1A DSE SLC4A1 APRT KCNE2 SH3RF1 ACADVL UBE3D SPTB OAZ1 DNAJA1 HNF4G VPS4B TOP2B NAA10 VCP LEP WASHC3 CHMP2A PLEC DDX17 PRKAR1A PDGFB NANP CCR1 CPSF7 AFF3 TUBB2A MT-CO2 TNIP2 CDH15 DGKD CDCA4 PFN1 DSG2 PGR ASCC2 HADHB GLRX CCL28 LPCAT4 IKZF1 HIF1AN ELL3 CCL25 TMPO GUCY2F KLHL1 PPP2R2B IDNK CNR1 CTIF ARNT COX6B1 SKA2 TIE1 GRP ALAS2 GUCY1B1 RABGAP1 RAD51D SREK1 NR2C2 MEGF10 ADRA2B PIP5K1C AEBP2 BAG2 TMEM67 EHMT1 SCML2 ANXA1 COL18A1 FOSL1 KCNN4 CCL2 TGFB1I1 CBFA2T3 ABCA1 NUP160 ATP1B4 CREB1 MSMB EZH2 ELL2 SKOR1 TADA2A FKBP3 LRIF1 RPS3A PSMD2 ZBTB7A GATA2 CCNT1 CCNB1 ZCCHC8 ELF2 IGHMBP2 GALNT12 PBRM1 GRIN2B PRAM1 CNGA2 NEDD8 TNIK TACR3 KDR FBN2 GNRH1 VPS25 DAP DPYSL2 CYSLTR2 AP1B1 DHH CD151 NR0B2 ADAMTSL4 PACSIN2 PSMD14 IRF3 SNAI1 CHLSN SPTA1 CDC6 KCNAB3 ITGA4 POM121 DMD TEK CREM MED31 CCR6 CUEDC1 HTR1F NANS TBC1D16 HSD17B1 TGFB3 KCNQ3 FBXO5 GNAS CHMP4A CCDC141 MAP3K14 KCNMA1 VCX SEC31A ITPA SMARCAD1 TFIP11 PTAFR ADD1 ZNF414 PSMD1 NUDT16L1 SDC2 CD44 BCAR1 CCDC136 SMAD7 HOXB1 FGF3 RUNX3 CDK4 BMPR1A POLR2F IL1B TBC1D17 KCNQ2 PLA2G1B CLIC5 SHC2 CCND1 KIF3C TGFB2 P2RY4 COPS6 AK2 PPP4C KBTBD4 UBE2B FBXO4 DUSP19 SIPA1L2 GDI1 MET PACSIN1 ABL1 AP2B1 SQSTM1 AP3S2 CYP2A6 CDX2 RIT2 PTPN4 APBB1 USP4 PEMT SHC1 PFKL CHD4 GSTM1 TNNI3 ARTN UBR5 MEST LNX1 SGCG STK17A UTS2B POMGNT1 NTRK1 SRSF1 CUL1 SNTA1 RHOV AP3B1 GUCY2C HSPA2 CACYBP H3C13 RAD17 HDAC1 UGT2B17 DPYS MAFK SPAG6 CCT5 OPHN1 MAVS FGFR3 ACACA CCDC85B GABARAP PGK1 PSMC1 KCTD13 POLR2A ALOX12B PTGIS H2AX EPS15 CNGA1 TAB2 RP2 PLA2G12B CTNNB1 SS18 MAPK3 CRNKL1 ABI1 HSPB2 PRKDC RAB6A LAMC2 SMARCD2 PRKAA2 PECAM1 EXOC4 SLC26A9 BNIP3L CDKAL1 GNMT PPP2R2A FKBP8 CHD7 COX7C CARF GMNN SEMA4C ATP2B4 LDB1 SGCD NFATC1 GNAI2 TERF2IP SGCA AURKA PPARGC1A DIP2A ARHGAP20 TNFAIP3 FBXO25 DPYD ASRGL1 SH3BP5 CLINT1 SMARCE1 CLIC2 MTOR TGM3 CPE GIPR CD68 FADD CPT1A ITPR1 H1-0 PKNOX2 ADCY1 LAS1L PPM1E GRM3 BDKRB2 FRS3 RAC2 SNRNP200 TMCO1 MMP7 PSMA1 NHP2 FBXO44 TNNT3 CCNT2 HDAC9 FBP2 APC2 PLD4 DYNLL1 KCNAB2 SRRM2 KAT2B FEZ1 NEDD4L DVL2 BDNF HOMER1 PLA2G2A PDE6C KLRD1 KEAP1 OR6V1 SEPTIN7 PFKM ERO1B KDM4A MAPK8 GJA1 VAV3 MBD3 JARID2 RHOF ENTPD8 PARP1 RICTOR STAT6 XRCC4 RIPK1 ADRM1 CCNA2 TBC1D25 MAPK7 PDE9A SGCZ RCOR3 GPRASP2 SLC40A1 SERTAD4 NTF3 SPINK5 CXCR3 HK2 FES PTCH2 EVI5 SULT1E1 KIFAP3 CACNB1 IPO5 PPP2CA TXN CAMK2A ZMIZ1 SPP1 GRIK1 ANP32A CYTH1 EZH1 ARID1B INHBE CTTN DIXDC1 SNTB1 DLD TALDO1 NR1D1 RASSF7 NCOA3 MKNK1 CRTC2 MATR3 PDYN OPRM1 NR5A2 ARPC5 EXOC3 UBE2K AR ZNF496 SORCS3 NTRK3 CEBPA EPHB2 GCNT2 PPARG ACTA1 DSC1 HSD17B3 CTR9 GPR143 YEATS4 PROX1 QRFP KLRC3 CDX4 AMPD1 PRKX CHRM2 OR51E1 GNAT1 P2RY10 GUCY1A1 HNF4A RAB5IF MX2 LAMA4 EFEMP2 REN RHOD NOC4L TYMP UNC93B1 PTK2 CIT CDT1 L3MBTL2 EXOC6 HGS SKA1 ACVR2A ARHGAP22 TAT FYN CPT1C THAP7 KCNQ1 PGD SLC4A3 CCR2 EPB42 VIL1 BRCA1 ITGB1 PTK2B F13B CSNK2B SPI1 GPI UGT2B11 NONO IGF1 COX7A2L ARAF S100A3 IL4I1 MYD88 JUN SSTR3 PIK3CB VAV1 DHX30 CNOT2 KXD1 CDS1 ANAPC10 BRD7 FGFR4 PDE1B PSMD4 TRPA1 ELOB CYTH2 SPRY2 CDC25A P2RY1 DVL3 DGCR6L MAGI2 CDS2 ATP6V1H MAGEA11 GDNF LBR CDC16 SF1 FGF12 TRAF5 ZBTB33 GRB2 DLL4 GLRX3 PHF21A CDH9 RPL8 NNMT SMARCC2 PRXL2B STAT1 HNRNPUL1 CDK9 PPP5C PENK OR51E2 HDAC8 OR1D2 DIAPH1 MAGEB1 PFKP RBMX2 BAMBI CHMP3 MAD1L1 PPM1F DDX5 ARHGAP31 PTGES3 ETV6 REPS2 KRT82 COP1 ARHGEF11 LCOR ESR2 HNRNPA1 LZTR1 MKS1 SUMO2 UBA52 KBTBD6 YWHAE MLST8 COX7B GUK1 DYNC1I2 HRH4 PDE6B IFT20 MINK1 RTL8A CLTC RABGAP1L PTF1A KLF6 CDK8 PSMD11 TNFRSF11A BAIAP2L2 MAPK1 ABCC11 ADCY2 DPF1 CEPT1 GMPR CXCL8 PPFIBP1 RAB27A MDM2 SMARCB1 CCNK CCL21 RAB8A CX3CR1 DPH1 UBB RB1CC1 HNRNPC TIAM1 SERGEF ALOX12 NSG2 RAD21 HELZ MECP2 WNK1 CYP4A11 CACNA1C ANKRA2 BCL7C ARIH2 SOX2 GIT1 BBS10 XPNPEP1 MT-CO3 UPP1 NDE1 SH2B2 TRIO AKR1D1 IER5 UNC80 SYNE1 INCENP PSMD5 CTBP1 ABCA4 DCAF1 DLGAP1 PGM5 CCK BRMS1 MED14 MXD1 GGA1 ECT2 PRP4K PRKAB2 NCBP1 YWHAB TSHR TARBP2 SUPT16H NCOR1 SF3A1 PRKCZ TNKS UTP14A STAMBP EHHADH MRPL20 TBC1D5 STK40 UBQLN1 ACADL EP300 MAPKAPK3 BBOX1 MTCL3 EPPK1 CDK5 RRAD USP45 GOT1 PKP1 SMARCD1 NOTCH1 NPHS1 EID1 IFNG MAPK14 PSMC3 ACTN1 ROGDI DSG1 ACO1 WDR11 MAP3K2 GGA3 PTGER1 AK1 PCLAF LAMB4 KHDRBS1 ARHGEF6 PFKFB3 PRKN DPYSL3 TAF1B PRKCI RHOBTB2 ITM2A XRCC2 CHEK2 CBFA2T2 KIAA1217 SNF8 CASP2 CETN2 RAD9B PLA2G15 REPIN1 TBC1D1 RHOT2 HOMER3 GRIP1 PCK1 ARHGAP35 PTPA ITGA5 ACSL1 CORT FGR CHMP5 BRK1 CDC20 SERPINF1 MEMO1 MAP3K7 SOCS3 GRIN2C TAB1 FOS TRAF2 DLL1 SEPTIN6 HDAC6 CALML5 SYNGAP1 RUVBL1 BCL7A USF1 SGIP1 DGUOK ATG7 ANGPT1 HMG20B ATF4 HOXC8 WIPF1 CYP17A1 PLPP1 NALCN IRAG1 SSX2 VCL DDX54 NR2E1 PTPN1 ITGAD MAPKAP1 DSP SSTR2 EIF3A H3-4 GGA2 RBSN RYR3 PDE4D FBXW11 AIMP2 TRIM25 NPFFR1 JUP TRPC3 ABL2 PLCG1 ACD KDM1A CSRP3 RIBC2 NHERF2 HSPB3 H3C10 SCAMP2 CDKN1B EXOC1 AFF1 DOCK4 AKT1 EGF DGKZ NIPSNAP1 PRKCA AHR ERGIC1 GRIK5 FRMPD4 MAGED1 ARX DPH3 TNF VTA1 TNFRSF1A ETF1 KLF5 PPARGC1B MCPH1 MYL2 PDCD6IP PPP1R12B ANK2 GALNT13 KCNH2 SIVA1 OAZ2 MYO9A ACTL7A NUB1 DAAM1 ADRA1D YAP1 RASL11B COL4A1 WBP4 ADSL MMP1 CCNF DCTN2 ALB SCNN1B RAC1 CABIN1 NXF1 ZNF317 TP73 S100A11 PARK7 RAB3A RB1 TSC22D3 PML NR1H3 PDE1C CACNA1A GAS7 TRPM8 MGAT1 SREBF2 SMARCD3 POMC TUBGCP3 SPTBN2 NEK6 NLK AZIN1 SCD SLC25A43 VHL TK1 WASL MTERF1 RHAG MTCL1 CAMK2B TFPT CHDH WWTR1 ACACB IDH3G ALOX15 ACOX1 RXRA MAN1A2 JAG1 CYP2J2 FOXO3 PTGDS TGFB1 CYP19A1 TBC1D10A UBAC1 RAB5A MMP26 SV2B SMYD3 TBC1D2B GLIS3 TDRD3 CCDC24 TNNI1 CCR5 GTF2I PIK3R1 CXCR1 ARF6 EIF6 XPO1 ZC3HAV1 SENP2 KCNMB4 RHOH ELL LAX1 PTGS1 UCP2 COL3A1 DRD3 CASP8 C1GALT1 PRPH NTSR2 GFAP AKT3 LIN37 LEF1 CDC26 TRIM28 GDF3 HDAC3 CDH13 VASP RBL1 SIN3A KTN1 NSD3 STK4 POU4F1 DSCAML1 GHRL NFKBIA TMEM18 ST6GALNAC1 LAMA2 SMYD2 CYP26B1 ACTN2 DOCK1 OPRK1 GART REPS1 PIP4P2 NHLH2 GALNT14 HR ENPP2 SKP1 BMAL1 TXNRD2 APOA1 BUB1 DECR2 PLA2G6 GUCA1A EEF1A1 WFDC2 ERBB3 PIAS2 ITSN1 SRBD1 STK33 GOPC SREBF1 CCL17 FGF7 CDH6 MAP2K5 SAFB2 NSMF ARVCF ARF1 NGF PTPN11 WDHD1 NLGN1 TRPC6 UBXN7 GNAQ HTR2C NTF4 SKA3 TFDP1 IL16 HTR1A KHDRBS2 CREB3 ESPL1 UPRT CXCL10 TAF1 CORO2A BAZ1A TERT GLDC COQ2 ASCL1 DCAF12 RARA SHMT1 USPL1 CENPO IQGAP1 CMAS CSF1 WNK4 NFKB2 CHCHD6 ARHGAP15 GALNT1 GUCY1A2 BCL2L1 CDH2 SUZ12 ACAP2 PACS1 FREM1 FBXO27 CIAPIN1 ADORA3 TUBB CAMK1D PLAAT3 CUL4A BCL10 KRT31 TMED5 MTNR1B ARPC3 CEP290 PLK1 EED EIF3I RPA1 UPB1 ITGB4 SPAG9 UBE2C FRA10AC1 ITGA6 BAIAP2 GALNT5 CALML3 NTN1 PSMA6 CYTH3 SNX7 MAPK8IP2 SDC1 PSMA8 BIRC3 GNPTAB SEPTIN3 EFNB1 F13A1 GNAT3 CENPA UTS2 RAN PARP14 GPR17 PGC MICU2 SH3KBP1 MPI AGXT2 AP2M1 UQCRQ SOS1 TBXAS1 DDC PIKFYVE LAMA5 RGS20 PLD1 PPP1CC F11R PRDM5 COPS5 ELMO1 ATP1B1 MOK PRKAR2B PTGDR2 CDH11 P4HB PHB1 CYP3A5 MYBPC3 GPS2 ITGB3 ACO2 HIF1A MRPL38 NFYC COX5A DAZAP2 RAB11FIP3 WBP2 TACR2 RET DDIT3 POLR2J2 PSMB5 RAD51B PSMB4 FGFR2 MEGF8 TBC1D9 BBS9 YES1 ACLY PPP1CA COPS8 ASAP2 DHPS SYT1 DACH1 ARRB1 PLA2G7 TNK2 CIDEB ADRA2C MAP4K3 TNMD KBTBD7 MCF2L MSMO1 EDN3 SRRM1 PSMD7 PRKAR2A SPARCL1 BDKRB1 DES NCOA1 SYBU ZZEF1 FXYD4 STAC ACTB CAD MAP3K6 PTGER3 ATR RANBP10 CCT6A YBX1 MRPL19 PPHLN1 ANO2 RAMP3 SH3GLB1 SMARCC1 SNTB2 TBC1D9B STK3 SIRT2 DHX16 RPS6KA1 UMPS ATF1 TRIM41 ACVR1B SKI NRDC SPAG16 PHB2 SPAG8 TBC1D24 SAP30L GALNT15 NLGN2 CFHR3 NR2C1 CX3CL1 TENM1 AKAP6 PHOSPHO2 SIK1 PDE6D CATSPERT EXOC8 MOB3A FANCA ERGIC3 ARID4A MARK2 OBSCN NCK2 ARHGDIB HUS1B CBX5 SPHK1 DKK1 PSMB1 GZMK UTRN IQSEC1 PPEF2 CRKL HDAC2 GALNT17 SCX AGTPBP1 HLA-E PRRG1 HSD17B2 ACTL6A DDB1 PEA15 SRF IDH2 HNRNPM LMNA EDF1 SRI A1CF UBE2G2 ARPC4 PLA2G2E COX8A GRM6 EAF2 MTCH2 SGCB DYRK3 SCG5 SHROOM2 SELENOI AGTR1 TCHP FGF1 GABPB1 IVL GYS1 BBS5 ADRA2A ELMO2 PPFIA1 C6orf15 DST FBN1 CYLD RAF1 HEPH BAALC CDC42 AFF4 ATRX CALML6 USP14 CKAP5 GABARAPL1 SPTBN4 CDK2 BARD1 NR0B1 FOXP3 PARD6A CCR3 AK5 PLRG1 CD38 AMOTL1 PLSCR3 NOS3 GPC1 DDR1 PDE8B EPB41 UCHL5 HIBADH MIMS1 ERN1 EIF3H TACC2 RSAD2 APEX2 PROK1 PDE6A FGF2 APPL1 COL17A1 BCL11B LIMCH1 HYI EDNRA ABAT SYNM ACVRL1 MLH1 ATF5 DNAJC21 PKM GAPDH PPFIA2 ATG2A SDCBP PDE5A PMS1 RUNX2 RUNX1 SEMA6A CCL5 SYN1 ANGPT2 TEAD3 KCNQ5 PPIP5K2 NEB LPAR4 TRIP10 TRIM5 ANKRD22 ALDOA P2RY13 CEBPD CSNK1E CXCR4 ENO1 EWSR1 CCN2 S100A1 USP20 EDN2 ZNF365 TNNI2 TBX3 CCL22 FKBP1B FANCC CDKN1A KNG1 TYMS KAT5 GRIK2 KAT6A PARD3 YWHAH PTPRM ATP5PF DYM CIB1 PSMA5 YWHAZ SAP18 GALNT3 ZNF136 C1GALT1C1 PFN3 BMPR1B BID BBS4 ING1 YY1 PAH PSMD13 NGFR CCR7 DAXX CHD3 KAT8 TCEAL2 ILK FBXL3 GRB10 CCT3 AURKC GFRA1 TSNAX COX4I1 PCNT GRIN2A SNW1 MLLT1 ARL6 CALCOCO2 PRR16 NFASC TWIST1 BTRC DAB2IP HLA-A GRID2IP IDH3A CCDC33 PSMD10 LILRB1 GNAL AGTR2 DLST RBBP4 BBS12 ST3GAL2 EHMT2 H2BC21 ERBIN RALB PARD6B GRIA1 GTF2IRD1 H2AC18 DCK HSPG2 S100A6 STS PIN1 ADORA2A CAPZA1 CCT8 MAP3K3 IKBKG USP9X CCR4 RHOU PSMC6 MT-CO1 UTS2R CARM1 TSPAN6 CLN3 IDH1 PNP DTNB KRT1 APC GRB7 TTN CRIPT C5AR1 PITX1 MDFI PAFAH2 CRIPTO KIFC3 DMTN GDF11 SRGAP3 MAPK6 NEGR1 PTPRN2 RANBP9 CSF1R CHMP1A PUF60 ARID2 PSMB7 HPRT1 VCAM1 CCL19 P2RY14 CLCA1 RXRB TMPRSS15 BAZ1B MYC NTSR1 EDN1 RBM48 SMC1A HADHA PSMD6 RBM7 RPGRIP1L SYT17 DUSP6 P2RY2 HTT MYB EGFR SPIN3 RLF BIRC5 PTGES2 PIWIL4 UBE2D2 CTNNA1 PDSS2 CNTNAP2 ZC3H11A PTN COX6C CAT EXOC5 GALNT9 BACE2 DCTN1 YARS1 STAP2 EIF4A2 BGLAP MAP2K1 RHOQ CYP11B1 RELA IRS1 GNPDA2 DOK5 SUOX ESRRB CTDP1 LAMB3 DAPK1 CBL MAX TBC1D2 HTR1D RHOC ACVR1 ATG3 BBS2 PLA2G12A BRWD3 STAT3 MAOA ZHX1 RASA1 PTEN CXCR5 PKN3 LYN PSME3 VCAN RPGRIP1 E2F2 CSNK1D EMP2 PSMD3 NCOA6 RFLNB FRYL CANT1 DPAGT1 ARID1A PSMB8 PGM1 PDE1A PRKACA SIK2 AMOT GALNT10 CDH5 BIN1 DLG4 CLU SUV39H1 CASQ2 MAPK11 PFKFB1 PRKCD ALG2 CCN5 HECTD1 TP53 LSM2 DPP4 CLOCK SAFB MEPCE RUVBL2 PLEK OLFM1 CNTN2 SP1 GOT2 TERF1 PYM1 ANK1 LHCGR TGFBR2 TACR1 ERBB4 MAGEA2B GATA4 RNF7 KLK5 ASMT ADA MYH3 AGXT MYT1L PCSK2 THRA DFFA HNRNPL TMEM161A ISG15 GRID2 PDE3A AK7 ATP2B2 TACC3 MKKS PACSIN3 RACK1
